Paper: PMC10320122
Gene lists read by software from the paper's tables and supplementary files (Rummagene). Names were converted to human gene symbols, whatever the organism studied; row order is not kept.

Column: mmc2.xls-Sheet1-Supplemental_Table_2_List_of_66_IFN_genes_derived_from_GSEA_Leading_Edge_Analysis_of_the_three_pathways_below_in_an_analysis_of_Activated_B_cells
Caption: Multimedia component 2
Genes (66): STAT2 OAS2 GPR183 GBP4 RNF31 RTP4 IL10 IL15RA NMI ZBP1 RIGI IRF2 ITGA5 IRF7 RSAD2 IFNAR1 IFI27 XAF1 TXNIP TMEM140 FGL2 IL2RB SP110 JAK2 IRF4 ITGB3 CD55 ABCA1 PARP12 PSEN1 IFI35 TRIM25 SELENOS LATS2 GBP6 IL15 TAPBP SAMHD1 BST2 ISG15 CCRL2 KLF6 PTPRE KIF1B AHR IFIT1 TRAFD1 NOD1 IRF1 SLC31A1 DDX60 PSME2 ISG20 MVP CD69 PARP9 BTG2 GABBR1 MVB12A CD274 ACVR2A P2RX4 IRF9 TNFSF10 BPGM CMPK2
